Source: Rummagene, which extracts columns of genes from supplementary tables. Genes are given as human symbols even where the study used another organism, and not in the table's order.

Genes (40): CCL1, CCL11, CCL13, CCL14, CCL15, CCL16, CCL17, CCL18, CCL19, CCL2, CCL20, CCL21, CCL22, CCL23, CCL24, CCL25, CCL27, CCL28, CCL3, CCL4, CCL5, CCL7, CCL8, CX3CL1, CXCL1, CXCL10, CXCL11, CXCL12, CXCL13, CXCL14, CXCL16, CXCL2, CXCL3, CXCL5, CXCL6, CXCL8, CXCL9, PF4, XCL1, XCL2
Column: fonc-15-1523751.nxml-Table_1-Chemokine

Genes (17): CCR1, CCR10, CCR2, CCR3, CCR4, CCR5, CCR6, CCR7, CCR8, CCR9, CX3CR1, CXCR2, CXCR3, CXCR4, CXCR5, CXCR6, XCR1
Column: fonc-15-1523751.nxml-Table_1-Receptor_s

Genes (16): CCR1, CCR10, CCR2, CCR3, CCR4, CCR5, CCR6, CCR7, CCR8, CCR9, CX3CR1, CXCR2, CXCR3, CXCR5, CXCR6, XCR1
Column: Table1.xlsx-Sheet1-Unnamed_4

Paper: PMC11933060
